Paper: PMC9780223
Source: Rummagene, which extracts columns of genes from supplementary tables. Genes are given as human symbols even where the study used another organism, and not in the table's order.

Column: 41421_2022_502_MOESM4_ESM.xlsx-Sheet1-Unnamed_1
Caption: cotwin (Normal-cotwin), but proMBP was significantly elevated in the IUGR-twin (Fig. 6h; Supplementary Table **S5**)  Supplementary Table S5
Genes (224): ACOX1, ADAM23, ADD3, AFG2A, AGT, AGTR1, ALDH3B1, ALDH5A1, ALOX5AP, ALPP, AMOTL2, ANPEP, ANXA4, AOC1, ARHGEF6, ASAH1, ASB17, ASPH, ATP5IF1, B2M, BABAM2, BCL7C, BTN2A1, BTNL9, CA4, CALHM5, CAMSAP3, CARS1, CD163, CDC16, CDH13, CDKN1C, CELSR1, CHIA, CLDN5, CORO1A, COX4I1, COX6C, COX7A2, COX7C, CPT2, CRIP1, CRIP2, CROT, CRTAP, CSK, CYB5A, CYP11A1, DDX49, DENND1A, DFFA, DGLUCY, DNAH3, DNAJB4, EBI3, EFEMP2, EFHD1, EFNB2, EI24, EIPR1, ELMO3, EMG1, EPHX1, EPS8, ERI3, ERO1A, ERVW-1, F13A1, FABP4, FAM177A1, FBLN1, FCER1G, FCGR1A, FES, FKBP10, FLT1, FN1, FOLR2, GADD45GIP1, GC, GFM1, GIMAP1, GLRX, GNB1, GNG5, GNL3, GPHRA, GPX8, GTF2IRD2, H1-2, HDAC5, HIP1R, HMGB3, HMGN3, HNRNPD, HSD17B2, HSPBAP1, IKZF1, IMPDH2, INHBA, INTS4, ITCH, ITGA9, ITPR3, JAK1, KCTD21, KRT19, LAMA2, LAMC3, LGALS1, LIMCH1, LLGL1, LMNA, LPCAT2, LPIN3, LPL, LRP2, LTBP1, MAN2B1, MAP4K4, MCCC2, MEST, METAP2, MGST3, MISO1, MPZL1, MRPL15, MRPL53, MRPS14, MSH2, MTDH, MTFR1L, MTSS1, MYO1B, MYORG, NAALADL2, NDUFB1, NDUFB3, NDUFB7, NDUFS7, NFU1, NIBAN2, NNT, NPPB, NRP2, OSTC, OXA1L, PAPPA2, PARP1, PAXX, PCNP, PDLIM4, PEAK1, PLAC9, PLEC, POLR2I, PPM1F, PPP2R5A, PRG2, PROCR, PSG4, PSIP1, RASA4B, RBM12B, RBM3, RC3H2, RCN1, RFTN1, RHOT2, RIPOR2, RPA2, RPAP3, RPL15, RPL37, RSL1D1, SCARA3, SCARB1, SCIN, SCP2, SDCCAG8, SDR39U1, SERPINE2, SIGLEC6, SIPA1, SLC26A2, SLC27A2, SLC35A1, SLC38A2, SLCO2A1, SMG9, SNX17, SNX18, SPINT1, SRPK2, SRSF9, STBD1, STRBP, SUGP2, SYNE1, SYT10, TAC3, TBX3, TFDP1, TIMP3, TMBIM1, TMEM123, TOMM5, TOMM70, TP53I11, TSPAN31, TTC7A, TUBB, TUBB8, TXNRD1, UFC1, VIM, VPS36, WDR20, WDR59, ZBED2, ZDHHC20, ZIK1, ZNF2, ZNF687
